Gene lists read by software from the paper's tables and supplementary files (Rummagene). Names were converted to human gene symbols, whatever the organism studied; row order is not kept.

Genes (96): ADAMTS4 ADM2 ALDH1A3 ANTXR1 APOE ATF3 BCL6 BGN BHLHE40 BMP1 CBLB CCL20 CCL7 CD82 CEMIP CH25H CIART CLU COL15A1 COL7A1 CRISPLD2 CSRNP1 CTH CYP26B1 CYP7B1 DCN DDIT3 DKK3 DUSP6 FBLN5 FBXO32 FMOD FOS GAS1 GFPT2 GPR153 GPX3 GREM2 GXYLT2 HGF HIVEP2 HTRA3 ICAM1 IGFBP2 IGFBP3 IGFBP6 IGFBP7 IL6 ISLR JDP2 JUNB KDM6B KLHL24 LBH MCAM MEDAG MGP MMP14 MMP19 MT1X MYLIP NDRG1 NFKBIZ NR1D1 NR4A1 NR4A2 NUPR1 PAPPA PDE4B PIM1 PPP1R15A PRDM1 PRELP PSD RGCC RHBDF2 RND3 RORA SERPINE2 SERPING1 SERPINH1 SFRP2 SLC1A4 SLC3A2 SLC6A9 SPHK1 SQSTM1 TENT5A TGFB1 TGFBI TIMP3 TNFAIP6 TUBB3 VEGFA ZEB2 ZFP36L1
Column: 13227_2018_91_MOESM6_ESM.xlsx-Sheet1-Jointly_up-regulated_following_ectopic_expression
Caption: Oboxa4 and Oboxa7. Two of these comparisons revealed striking overlap (Fig. 5a; Additional files **6**)  Additional file 6. List of one-to-one orthologues similarly regulated following ectopic expression of human ARGFX and mouse Crxos

Genes (125): ANLN ASF1B ASPM ATAD2 AURKA AURKB BIRC5 BLM BORA BRCA1 BUB1 BUB1B C18orf54 C2CD5 CAVIN2 CCNA2 CCNB1 CCNB2 CDC20 CDC25C CDC6 CDC7 CDCA2 CDCA3 CDCA5 CDCA7L CDCA8 CDK1 CDKN3 CENPA CENPE CENPF CENPH CENPI CEP55 CHAF1A CHTF18 CIP2A CKAP2 CKAP2L CKS1B CLSPN DBF4 DDIAS DLGAP5 DUT ECT2 ERCC6L ESCO2 FANCD2 FANCI FBXO5 FIGNL1 FOXM1 GCNT1 GEN1 GINS2 GLUL HAUS6 HMMR INCENP IQGAP3 KIF14 KIF15 KIF18A KIF18B KIF20A KIF20B KIF22 KIF23 KIF2C KNTC1 LBR LIN9 LMNB1 MAD2L1 MELK MIS18BP1 MKI67 MMS22L MRE11 MYBL1 NCAPG NCAPG2 NCAPH NDC1 NEK2 NUF2 NUSAP1 OIP5 PARPBP PBK PHF6 PIMREG PLK1 PLK4 POLA1 PRC1 PRIM1 PRIM2 PRR11 RACGAP1 RAD51AP1 RRM1 SACK1D SASS6 SHCBP1 SKA1 SKA3 SMC2 SMC4 SPC24 SPC25 STMN1 TACC3 TMPO TPX2 TRIP13 TROAP TTK UBE2C UHRF1 VRK1 WDHD1 ZWILCH
Column: 13227_2018_91_MOESM6_ESM.xlsx-Sheet1-Jointly_down-regulated_following_ectopic_expression

Paper: PMC5787275
